Gene lists read by software from the paper's tables and supplementary files (Rummagene). Names were converted to human gene symbols, whatever the organism studied; row order is not kept.

Genes (9): C1orf21, CAPRIN2, DAP, GALC, KLHL32, MAT1A, MITF, NEK11, P2RY1
Column: pone.0043566.pdf-0-Unnamed_6

Genes (11): ART3, CACNG5, DACT1, FNBP4, GALNT8, PNLIPRP3, PSD3, RPS18, SIPA1L2, SQOR, TLN2
Column: pone.0043566.pdf-1-Closest_gene

Paper: PMC3430705
